Paper: PMC12036080
Source: Rummagene, which extracts columns of genes from supplementary tables. Genes are given as human symbols even where the study used another organism, and not in the table's order.

Column: mmc1.docx-1-Primer_name
Genes (7): ACAN, COL2A1, GAPDH, IL6, MMP13, MRC1, SOX9
